Source: Rummagene, which extracts columns of genes from supplementary tables. Genes are given as human symbols even where the study used another organism, and not in the table's order.

Genes (268): ABCC1, ACAP1, ACSL4, ADAM8, ADGRE2, AFF2, ALDH1A1, ALDH4A1, ALOX5, ALOX5AP, ALS2, AMHR2, AMPD3, ANKRD27, AP1S3, ARHGAP15, ARHGAP18, ARHGAP25, ARHGAP30, ARHGEF6, ARL11, ARMC8, ARMH1, ARSG, ATP2A3, ATP6V0A2, BACE2, BATF, BCL3, BHLHE40, BMP2K, BTK, C15orf61, C21orf91, CASTOR1, CAVIN2, CBFA2T3, CCDC69, CD200R1, CD33, CD37, CD38, CD53, CD55, CD69, CD82, CD84, CDK15, CFAP119, CFAP20DC, CHST11, CLEC12A, CMPK2, CPA3, CPNE8, CPPED1, CRLF2, CSF2RB, CST7, CTSG, CTSW, CYSLTR1, DEF6, DENND1B, DENND1C, DEPTOR, DHRS9, DOK3, DUSP10, EDEM2, ELF4, ELMO1, ENPP3, EPX, ERG, FAM110A, FAM124B, FCER1G, FERMT3, FES, FLI1, FMNL1, FNIP2, GAB3, GALC, GALNT6, GAPT, GATA1, GATA2, GCSAML, GFI1B, GM2A, GMFG, GMPR, GNA15, GPR141, GPR183, GPR65, GPSM3, GRAP2, GRK2, H3C10, HACD1, HCLS1, HDC, HPGD, HPGDS, HS3ST1, HS6ST1, HYAL3, ICAM2, ICAM3, ICAM4, IKZF2, IL1B, IL33R, IL5RA, IQGAP2, ITGA4, ITGAM, KCNH2, KCNK6, KDM4C, KIT, KLHL6, KRT1, LAIR1, LAPTM5, LAT, LAT2, LCP1, LDB1, LGALS8, LGALS9, LIF, LPAR5, LPCAT2, LPXN, LRMDA, LTC4S, LYAR, LYL1, LYSET, MAPRE3, MARCHF8, MBOAT7, MCTP2, MEIS2, METTL21A, MICALL2, MITF, MS4A2, MS4A3, MTFR1, MTHFD2, MYB, MYO1G, NAA80, NCF4, NCKAP1L, NFE2, NKG7, NMT2, NRROS, NTRK1, OSBPL3, P2RX1, P2RY8, PAG1, PALM2AKAP2, PARVB, PDE3A, PDE6G, PGPEP1, PIK3R6, PLA2G2C, PLD1, PLEK, PNMT, POU2F2, PPM1H, PRG2, PRKX, PRMT2IP, PRSS57, PSTPIP2, PTAFR, PTGDR2, PTGER2, PTGS1, PTPN7, PTPRCAP, RAB37, RAB44, RAC2, RASAL3, RASGRP4, RASSF5, RENBP, REXO5, RGS1, RHAG, RHEX, RHOH, RIN3, RPS6KA5, RUNX2, S100A4, SAMD9L, SAMSN1, SELL, SELPLG, SIGLEC10, SKAP1, SLC18A2, SLC24A3, SLC43A3, SLC45A3, SLFN5, SMIM24, SNX20, SPECC1, SPN, SRGN, ST8SIA6, STAP1, STAT5A, STIM1, STK26, STK32C, STX11, STX3, STXBP5, SVOPL, SYTL3, TAL1, TBXAS1, TENT5A, TESMIN, TESPA1, TFRC, TIGD2, TIPE2, TMC8, TMEM176B, TMEM220, TMIGD2, TNFAIP3, TNFSF10, TNIK, TOX, TPCN1, TPSAB1, TPSB2, TPSD1, TRANK1, TRPV2, TSPAN32, TSPAN7, TTN, UNC13D, USP45, VAV1, VPS13A, VWA5A, WDR7, ZDHHC24, ZNF394
Column: EMS211310-supplement-Table_S1.xlsx-Inter-group_Markers-C8

Genes (576): AACS, AAK1, ABCC1, ABHD17C, ABHD8, ACOT1, ACOT7, ACTC1, ACTG2, ADAM19, ADAMTS19, ADAMTS6, ADAMTS8, ADCY5, ADK, ADO, AFMID, AHNAK2, AIF1L, AKAP1, AKAP5, AKIP1, AKIRIN1, ALDH1B1, ALKAL1, ALKAL2, ANAPC15, ANGPTL2, ANKRD29, ANKS1A, ANO1, ANO10, ANOS1, ANXA3, APOC1, APOO, ARC, ARMC9, ARVCF, ASAP2, ASB2, ATL1, ATL2, B3GALNT2, B9D1, BACE2, BCAR1, BCAS4, BCL11A, BEX1, BEX2, BICD1, BMPR1B, BNC2, BOK, BTBD6, BTN2A1, BTN2A2, C12orf75, C17orf75, C1orf198, C3orf70, CACNA1C, CACNA1H, CADM4, CAMK1D, CAMTA2, CAP2, CASP9, CASZ1, CAV2, CAVIN2, CBX6, CCDC88C, CCDC92, CCNQ, CD24, CD47, CDC34, CDC42EP3, CDH2, CDH3, CDIP1, CDK20, CDK5, CDK8, CDKL5, CDON, CDYL, CFAP68, CHCHD7, CHD1L, CHKA, CHRM3, CHST15, CIMAP3, CISD1, CITED4, CLMP, CMIP, CNN1, CNOT11, CNOT6L, CNTNAP3B, COL23A1, COQ10A, CORO1C, CPD, CPNE2, CPT1A, CPXM2, CRABP2, CRIM1, CRISPLD2, CRTC3, CRYL1, CSRNP3, CSRP2, CTHRC1, CTPS1, CTU1, CTXN1, CUEDC1, CXADR, CXXC4, CYP39A1, CYRIB, CYTH1, DCAF15, DCLK1, DCX, DDAH1, DDX20, DEAF1, DGKH, DHCR7, DHRS3, DIXDC1, DMD, DMKN, DMWD, DMXL2, DNAH14, DNM2, DOCK9, DPP10, DPP3, DRD2, DUSP14, DUSP22, DUSP3, DYRK2, ECE1, ECHDC2, EDN3, EEPD1, EFNA1, EFNB3, EHD4, ELAC2, EML1, ENPP1, ENTPD1, EPB41L1, ERRFI1, ESYT2, ETHE1, ETV6, EVA1A, EXOSC6, FAM89B, FAXC, FBN2, FBN3, FBXL15, FBXL22, FBXL7, FBXO22, FBXO32, FGF7, FGFR2, FHDC1, FHL2, FILIP1L, FLNB, FLNC, FLRT3, FOXF2, FOXP2, FOXP4, FRAS1, FREM2, FRZB, FSD1, FST, FZD2, FZD3, GAB2, GALE, GALNT2, GALNT9, GAREM2, GARNL3, GAS2, GBP2, GCAT, GCNT2, GEMIN7, GFRA1, GIPC1, GLCCI1, GLIPR1, GNAZ, GNB5, GNPTAB, GPM6A, GPR161, GRB14, GREM2, GRK6, GTF2IRD1, H2BC21, HACD1, HAGH, HAND2, HEPH, HHIP, HINT3, HMGA1, HMGA2, HMGCS1, HNRNPA1L3, HOMER2, HOXA4, HOXC4, HOXC5, HPSE2, HRAS, HSD17B14, HSPB7, HSPG2, IGFBP2, IGSF3, IL17B, IL33, ILRUN, IMPA2, INKA2, INPP4A, INSIG1, INSIG2, INTS13, IQCJ-SCHIP1, IQGAP2, IRAG1, ISG15, ISL2, ITGA5, ITGB1BP2, JAG1, JAZF1, JPH2, KCMF1, KCND3, KCNMA1, KCNMB1, KCNS3, KCTD10, KCTD5, KHK, KIAA1217, KIAA1958, KIF1B, KIF21B, KITLG, KLC2, KLF7, KLHL23, KLHL36, KLHL4, KLHL42, KLHL5, KPNA2, KPNA3, KRT17, KRT18, KRT8, LAMA5, LASP1NB, LDB2, LDB3, LIG3, LIMS2, LIX1, LMOD1, LRATD2, LRIG1, LRRC3B, LRRC8A, LRRN1, LRWD1, LSS, MACIR, MACROD2, MAGI1, MALL, MAP1A, MAPK14, MDFIC, ME2, MEIS2, MEIS3, METTL21A, MICALL1, MID1IP1, MIEN1, MIER2, MIPEP, MLLT1, MMP11, MOAP1, MPPED2, MRAS, MRGPRF, MRPS9, MSRB1, MSRB3, MTCL1, MTHFD2L, MXRA7, MYEF2, MYH11, MYL7, MYOCD, NAT14, NAV2, NCAM1, NCKIPSD, NEDD4L, NEGR1, NET1, NETO2, NEURL1B, NFIL3, NHSL3, NIPAL4, NKD1, NKX6-1, NOG, NOL4L, NPAS4, NPC1, NPDC1, NR4A3, NRG1, NSG1, NT5DC3, NTF3, NTM, NTN1, NUDT14, NXN, OCIAD2, OLFML2B, OSTM1, OTUD5, OXCT1, P2RY1, PACSIN2, PAWR, PCCA, PCP4L1, PCSK7, PDCL3, PDGFC, PDLIM3, PDLIM4, PDLIM5, PDXP, PEDS1, PEX39, PFKFB3, PGF, PGM5, PGP, PHF13, PHLDA3, PHLDB2, PICK1, PIK3C2B, PIM1, PITX2, PLA2G2A, PLCB3, PLEKHG4B, PLP2, PLPP2, PLXNA2, PNCK, PODXL2, POU2F1, PPM1E, PPP1R12B, PPP1R12C, PPP1R1A, PPP1R3F, PPP2R2D, PREB, PRELID3B, PRICKLE2, PRKAB2, PRKACB, PRKAG2, PRKAR2B, PRKCE, PRUNE2, PSD, PSEN2, PSME4, PTBP2, PTCH2, PTPRF, PTS, PURB, PVALB, RAB33A, RAB3C, RAB9B, RABGAP1, RABGAP1L, RAI14, RALGPS2, RAMP1, RASD2, RASGEF1B, RASSF3, RBM38, RBPMS2, RCSD1, REC8, REEP1, REEP3, RFLNB, RGMA, RGMB, RGS17, RGS7, RHOJ, RHOQ, RIMS1, RIOX1, RMC1, RNF150, RNF175, RNF207, RNF217, ROGDI, RPE65, RPRD1B, RPS6KA2, RPS6KA5, RSPO1, RSPO3, RYBP, SAMD4A, SARM1, SAXO6, SCAI, SCD, SEC11C, SEMA4B, SH3PXD2B, SIAH2, SIGIRR, SINHCAF, SIPA1L1, SIPA1L2, SLA, SLC25A25, SLC25A33, SLC25A4, SLC27A6, SLC2A1, SLC2A13, SLC2A4, SLC2A8, SLC38A1, SLC4A7, SLC8A1, SLMAP, SMOC2, SMYD3, SNTA1, SNX27, SORBS1, SOWAHC, SOX15, SPEG, SPSB1, SRF, SRSF8, ST6GAL2, ST6GALNAC5, STARD13, STK38L, STK39, STRBP, STRN3, SULF2, SUPT3H, SVIL, SVIP, SYNC, SYNGR2, SYNJ2, SYNM, SYNPO2, SYTL2, TACC2, TAF10, TAGAP, TBC1D7, TCEAL2, TENM1, TES, TFAP2C, TGFBR1, THNSL2, THRB, TINAGL1, TIPE1, TK1, TLE4, TMEFF1, TMEM106C, TMEM51, TMEM65, TMTC2, TNMD, TNNI1, TOB1, TOM1L1, TOMM34, TOX, TP53I11, TPBG, TRAF3IP2, TRAF5, TRAPPC2, TSPAN18, TSPAN2, TST, TSTD1, TUBB2B, TWIST1, UBALD1, UBE2H, UBE2M, USP12, VASP, VEGFC, VPS13A, VWA1, WASF1, WDR77, WFDC1, WFS1, WIF1, ZEB1, ZFHX4, ZFR2, ZNF154, ZNF48, ZNF516, ZNF649, ZNF703
Column: EMS211310-supplement-Table_S1.xlsx-C0-ACTC_SMC

Genes (116): ACAN, AIF1, ANOS1, AR, ARPC1B, ASPN, AUTS2, BOC, CAPG, CAPN6, CDC42EP3, CFH, CHL1, CILP2, CNMD, COL11A1, COL12A1, COL15A1, COL25A1, COL2A1, COL8A1, COL8A2, COL9A1, COL9A2, COL9A3, CPM, CRISPLD1, CTHRC1, CTSK, CYP1B1, DLK1, DPT, EFEMP1, EGLN2, EMILIN3, ERG, EYA2, EYA4, F2RL2, FBN2, FGFR2, FIBIN, FLI1, FNDC1, FOXC1, FRZB, FST, GFPT2, GPR180, HAPLN1, HAPLN3, HMGCLL1, INHBA, IQGAP2, ITM2A, JAM2, KCNE5, KCTD1, KDELR3, LDB2, LMO7, LRRN1, MATN4, MECOM, MIA, MME, MPPED2, MPZL2, MXRA5, NPDC1, NPPC, NRK, NTRK2, OMD, PCK2, PDGFC, PDGFD, PDGFRL, PDPN, PEG3, PI15, PLP2, PROM1, PRRX1, RARG, RBP4, RFLNA, RHOD, RTKN, S100A4, S100B, SCGB3A2, SERPINF1, SERTAD4, SIX1, SMOC1, SOX6, SOX9, SPINT2, SPOCK3, STEAP1, STEAP2, TENM3, THBS2, THBS3, THSD4, TM4SF1, TMEM100, TSPAN13, TTYH1, TWIST1, TWIST2, UCMA, WWP2, YPEL2, ZEB1
Column: EMS211310-supplement-Table_S1.xlsx-C0-ASPN_chondrocyte

Genes (69): ADAM33, ADAMTSL3, ADAMTSL4, ANGPTL1, ANGPTL6, ANXA1, ASPN, BST1, C1QTNF2, C1QTNF3, C1R, CD34, CFH, CHRDL1, CLEC3B, COL12A1, CPZ, CRABP2, CTSK, DLK1, DNER, DPYSL3, EMP1, ENTPD2, EPHB2, FIBIN, FJX1, FLRT2, FMO1, FZD4, GFRA1, GXYLT2, HTRA3, IGFBP6, ITM2A, KDELR3, LOX, MFAP5, MXRA5, NAV3, NPDC1, NRK, NTRK3, OMD, PAMR1, PDGFRL, PDIA5, PDLIM3, PI15, PID1, PRELP, PROS1, PRRX1, PTGIS, RASSF2, RCN3, RGS10, SCARA5, SCG5, SERPINF1, SH3BP5, SPON2, SSC5D, TENT5A, THBS2, THBS3, TNXB, TRIO, WNT2B
Column: EMS211310-supplement-Table_S1.xlsx-C0-Adventitial_fibro

Genes (26): AGTR2, ALDH1A1, ASPN, CAVIN2, CFH, COL4A6, CRYM, CXCL14, DPT, EFNB2, FGF7, GALNT17, GPX3, HSD11B2, LY6H, MECOM, NKD2, NPNT, NTF3, NTRK2, PLP2, S100A4, SERPINF1, TENT5A, TNC, TSPAN13
Column: EMS211310-supplement-Table_S1.xlsx-C0-Airway_fibro

Genes (11): AFDN, ANKS1B, CFD, FMO2, GABRD, LYPD6B, NALF1, OLFML2A, PHEX, SLC7A8, VEGFD
Column: EMS211310-supplement-Table_S1.xlsx-C0-Alveolar_fibro

Genes (80): AIF1, AURKB, BAZ1A, BCL11A, BID, BIRC5, CCNA2, CCNB1, CCNB2, CDC20, CDCA5, CDCA7, CDK1, CDT1, CENPF, CENPK, CENPM, CENPN, CENPU, CHAF1A, CKS2, CLSPN, CRABP2, CTPS1, FBXO5, FZD2, GINS2, GPC2, GPSM3, H1-1, H1-2, H1-3, H2AC14, H2AC25, H2BC9, HMGA1, HMGA2, HNRNPA1L2, HNRNPA1L3, HSPH1, IGF2BP1, KIF20A, KPNA2, KRT18, KRT8, LIMD2, LMNB1, MAD2L1, MCM4, MCM7, MKI67, MND1, MSMO1, NNAT, NSG1, NUSAP1, ORC6, PIMREG, PSAT1, PTTG1, RASL11B, RMI2, SCD, SDC1, SERINC2, SFRP1, SINHCAF, SNCG, SPC25, TENM3, TMEFF1, TOP2A, TYMS, UBE2C, UBE2T, UCK2, UHRF1, UQCRHL, ZNF93, ZWINT
Column: EMS211310-supplement-Table_S1.xlsx-C0-Early_fibro

Genes (569): AAGAB, AATF, ABCC1, ABHD5, ABHD8, ABRACL, ACTC1, ADAM15, ADAM33, ADAMTS5, ADAMTS9, ADARB1, ADH1C, ADO, AEBP2, AFDN, AGAP1, AGPAT2, AGRN, AIF1L, AJUBA, ALCAM, ALDH1A2, ALPL, AMHR2, AMOTL2, ANK3, ANKRD13B, ANKRD29, AP1G2, APLP1, ARHGAP22, ARHGAP29, ARL4A, ARL4C, ARL8A, ARRDC1, ASH2L, ASPG, ASPHD1, ASS1, ASXL3, ATF7IP2, B3GALT6, B9D1, BAIAP2, BCAR3, BDNF, BEX1, BEX2, BICD1, BICDL1, BID, BMP3, BNC1, BNC2, BNIP1, C15orf61, C1GALT1, CA11, CA2, CACNB3, CADM2, CADM4, CADPS2, CAMK1D, CAP2, CAVIN2, CBR4, CBX8, CCDC112, CCDC122, CCDC186, CCDC74A, CCDC74B, CCDC85C, CCND3, CD24, CD320, CD47, CD74, CDC34, CDC42EP3, CDH2, CDH3, CDK20, CDK2AP2, CDK5, CDON, CDV3, CERS4, CFAP68, CFC1, CFC1B, CFI, CHST3, CHST9, CISD1, CLDN15, CLUL1, CMYA5, CNTN4, COBLL1, COL11A1, COL18A1, COL26A1, COL2A1, COL4A6, COL9A3, COLGALT2, CPLX1, CPNE2, CPZ, CRABP2, CRACR2B, CRB2, CRLS1, CSDC2, CSRP2, CTSH, CTXN1, CXADR, CXXC5, CYFIP2, CYP26B1, CYRIB, DAG1, DBP, DDR1, DEDD2, DERL3, DHCR24, DHCR7, DHRS3, DICER1, DIPK1A, DIRAS3, DISP1, DLG2, DMKN, DNAH14, DNAJC22, DOCK11, DOK6, DPP3, DPP4, DRC11, DSG2, DSP, DUSP23, ECHDC2, ECHDC3, EDEM2, EDN3, EFEMP1, EFHD2, EFNA1, EFNA4, EFNB2, EFNB3, EHD4, EMC9, EPHA2, EPHA3, EPHA7, EPHB2, EPS8L1, EPS8L2, ERBB4, FAAH, FAM110C, FAM171A2, FAM174B, FAM221A, FAM241B, FBN3, FBXL2, FBXL7, FCHO1, FDXR, FGF9, FKBP11, FKBP1B, FLNB, FLNC, FLRT3, FOXP4, FRAS1, FREM2, FSTL3, FUCA1, FXYD7, FZD2, FZD3, FZD4, FZD6, GABARAPL1, GABRA2, GADL1, GAL3ST3, GALE, GALNT9, GAS6, GASK1A, GATA4, GCA, GDE1, GET4, GIT1, GJA1, GKAP1, GLIS2, GLS, GNB5, GNPTAB, GOLGA8B, GPM6A, GPRC5A, GPRC5C, GPT2, GRB7, GSDME, GTF2IRD1, GXYLT1, GYG2, H2AC25, HACD1, HAGH, HAS1, HDIP1, HHIP, HIC2, HMCES, HMGA1, HMGA2, HNRNPA1L3, HOOK1, HOXA4, HOXC4, HOXC5, HPGD, HRH2, HSBP1L1, HSPA12A, HVCN1, IER5L, IGFBP2, IGLON5, IGSF9, IL6R, IMMP2L, ITGA3, ITLN1, ITM2A, JOSD1, JUP, KCMF1, KCNIP1, KCNN1, KDM6A, KHDRBS2, KIAA1217, KLF5, KLK5, KPNA2, KREMEN2, KRT18, KRT19, KRT8, LAMA3, LAMA5, LEPROTL1, LGALS2, LGALS8, LIN7A, LIN7B, LMNB1, LRATD2, LRP2, LRP8, LRRC61, LRRN1, LRRN4, LRRTM1, LSR, LTC4S, LY6H, MACROD2, MAG, MAGI1, MAGI2, MAMSTR, MAP3K1, MAPRE3, MCRIP2, MEIS2, METTL21A, MID1, MIEN1, MLLT1, MMP11, MN1, MPPED2, MPV17L2, MTHFD2L, MYCN, MYEF2, MYL7, MYRF, NAA40, NAT14, NCCRP1, NCKIPSD, NDST3, NEDD4L, NELL2, NEO1, NET1, NFE2L3, NHSL1, NHSL3, NINJ1, NLN, NMU, NOL4L, NPDC1, NPNT, NPW, NRBP2, NRXN3, NSG1, NSUN7, NUDT10, NUDT11, NUDT14, NXN, NXPH2, OCIAD2, OLFM2, OLFML2B, ORC6, P3H2, PACC1, PAK4, PALS1, PAPLN, PAPPA, PARD6B, PARM1, PATJ, PAWR, PCLO, PCYOX1L, PDGFC, PDGFRL, PDHX, PDLIM4, PDPN, PDXK, PEG3, PERP, PHF13, PHYHIPL, PICK1, PIM3, PITPNC1, PKP2, PLA2G15, PLCB1, PLCE1, PLCL1, PLCXD1, PLEKHA1, PLEKHA8, PLEKHN1, PLLP, PLP2, PLPPR3, PLXNB1, PNMA8A, PNPLA4, PODXL, PODXL2, POMGNT2, PPP1R16A, PPP3CA, PRKAA2, PRKAR1B, PRKCI, PRKCZ, PRMT2IP, PSMG4, PTGS1, PTPN18, PTPRF, PTPRU, PYGM, RAB11FIP1, RAB33A, RAB38, RAB3C, RAB6B, RALGPS2, RAMP1, RASSF7, RCHY1, RDH10, REC8, REEP1, RFK, RGS10, RGS5, RHOD, RHOU, RHPN2, RICTOR, RIMS1, RNASE1, RND1, RNF141, RNF207, RNF8, RPRM, RSPO1, RSPO3, RTN4R, SBSPON, SCG5, SEC11C, SEMA3B, SERGEF, SERPINB9, SERTAD2, SETD9, SEZ6L2, SH3BP4, SH3BP5, SH3GLB2, SH3RF1, SHTN1, SIGIRR, SINHCAF, SIPA1L2, SIRPA, SLC13A3, SLC16A3, SLC19A1, SLC22A5, SLC25A29, SLC25A33, SLC25A4, SLC2A1, SLC2A11, SLC35G1, SLC38A1, SLC39A10, SLC48A1, SLC4A2, SLC7A7, SLITRK4, SMAD6, SMIM1, SMOC2, SMPDL3B, SMTNL2, SNCAIP, SORBS2, SOS2, SOX6, SPECC1, SPINT2, SPMIP5, SPOCK2, SPR, SPRR2F, ST6GAL1, ST6GAL2, ST6GALNAC3, STIM2, STK26, STK33, STRADB, STRBP, STX11, SULF1, SULF2, SVIL, SVIP, SYNGR2, SYNPR, SYTL1, TAF10, TBC1D22A, TCEAL2, TCEAL5, TDRP, TEAD4, TECRL, TEKT3, TES, TGFB2, THNSL2, TIPARP, TIPE3, TK1, TLCD4, TM4SF1, TM7SF2, TMEM106C, TMEM132A, TMEM151A, TMEM178A, TMEM235, TMEM37, TMEM88, TMUB1, TMX4, TNFRSF12A, TNNI1, TNNI3, TNNT1, TNNT2, TOLLIP, TOM1L1, TOMM34, TOX, TP53RK, TPBG, TPD52L1, TRAF3IP2, TRAF4, TRAPPC6A, TRNP1, TSEN15, TSPAN13, TSPAN2, TSPAN7, TST, TSTD1, TUBB2B, TUBB4A, UBE2H, UBTD1, UCHL1, UPK3B, UQCRHL, USP25, VAMP8, VPS13A, VPS37C, WASF1, WFDC2, WIPF3, WNT2B, WT1, WWC2, YARS1, YDJC, ZDHHC12, ZFPM2, ZFR2, ZMIZ1, ZNF174, ZNF219, ZNF354A, ZNF467, ZNF579, ZNF738, ZNF846
Column: EMS211310-supplement-Table_S1.xlsx-C0-Early_mesothelial

Genes (67): ACAN, AIF1L, AMOT, BEX1, BOC, CAPN6, CDC42EP3, CHST11, CNMD, COL11A1, COL11A2, COL15A1, COL2A1, COL9A1, COL9A2, COL9A3, CRISPLD1, CRYL1, CTHRC1, CYP26B1, DAAM2, DEPTOR, DHRS3, DLK1, DOK5, EPYC, EYA4, FGFR2, FGFRL1, FIBIN, FOXP2, FRZB, HAPLN1, HHIP, MAG, MATN4, MECOM, MPPED2, NEDD9, NOTUM, PDGFC, PEG3, PLEKHG1, PRELP, PRRX1, PSAT1, PYGL, RARG, RFLNA, RGCC, S100B, SCARB1, SEMA6A, SLC2A1, SNAI1, SOX5, SOX6, SOX9, SUSD5, TENM3, THSD4, TTYH1, TYRP1, VSNL1, WFDC2, WWP2, YPEL2
Column: EMS211310-supplement-Table_S1.xlsx-C0-Interm_chondrocyte

Genes (9): ALDH1A1, ANXA1, CA3, CFD, CNTN1, CNTNAP2, FMO1, GGT5, PAMR1
Column: EMS211310-supplement-Table_S1.xlsx-C0-Interm_fibro

Genes (112): ACTG2, ADAMTS5, ADAMTS8, ADAMTSL2, AKAP1, ARHGAP42, ARL4A, ASB2, ATF3, BRINP3, C16orf89, CACNB2, CAP2, CCDC3, CD9, CDKN1A, CHRDL1, CNN1, COL4A5, COL4A6, CRIP1, CRISPLD2, CSRNP1, CSRP2, CXADR, DES, DTNA, DUSP2, ENTPD1, EPCAM, FBXL22, FBXO32, FGF18, FHL2, FILIP1L, FLRT2, FNDC1, FOSL2, GADD45G, GALNT18, GBP2, GEM, GLIPR1, GREM2, HHIP, HPSE2, HSPB7, IGF1, IL13RA1, IL21R, IL4R, IRAG1, ITGA9, KCNMB1, KIAA0408, KLF2, KLHL23, LDLRAD4, LEFTY2, LGR6, LMCD1, LMOD1, LRIG1, LTBP2, LUZP2, MAFF, MAOB, MRGPRF, MT1X, MTSS1, MYH11, MYOCD, NET1, NR4A1, NR4A2, NR4A3, NTN1, PCSK7, PDGFC, PDLIM3, PLP1, PPP1R12B, RAMP1, RASL11A, RBM38, RRAD, SBSPON, SCUBE1, SEMA3C, SEMA3E, SGCA, SIK1, SLC16A3, SLC25A4, SLMAP, SPEG, SSC5D, SVIL, SYNGR2, SYNPO2, TACC2, TGFBR3, THBS2, THSD4, TINAGL1, TOB1, TSPAN18, TSPAN2, TSPAN7, WFDC1, WNT5A, ZNF536
Column: EMS211310-supplement-Table_S1.xlsx-C0-Late_airway_SMC

Genes (692): A1BG, A4GALT, ABHD12B, ABHD17A, ABHD5, ACTC1, ADAM15, ADAM33, ADAMTS3, ADAMTS5, ADAMTSL4, ADARB1, ADGRD1, ADIRF, AGA, AGAP3, AGRN, AHNAK2, AJM1, ALCAM, ALDH1A2, ALDH3B1, ALOX15, AMHR2, AMOTL2, ANG, ANKH, ANKRD13B, ANKRD29, ANOS1, ANXA1, ANXA3, ANXA8, ANXA8L1, ANXA9, AOX1, AP1G2, APLP1, APOL1, APOL2, APOL4, AQP1, AQP3, ARHGAP18, ARHGAP22, ARHGAP23, ARHGAP29, ARHGEF5, ARL4A, ARL8A, ARPC1B, ARRDC1, ARRDC4, ASPHD1, ASS1, ATF7IP2, ATL1, ATP7A, AVPI1, AXL, B9D1, BAIAP2, BCAR3, BCAT2, BCL3, BCO2, BCR, BDKRB1, BDNF, BEX2, BHLHE40, BICDL1, BMP3, BNC1, BNC2, BOK, BST1, BTC, C19orf33, C1GALT1, C1QTNF1, C1R, C1RL, C1orf53, C3, C4A, C4B, CA11, CA2, CA9, CADPS2, CALHM6, CALML4, CAMK1D, CAPG, CARD16, CARNS1, CASP4, CAV2, CAVIN2, CCDC186, CCDC51, CCDC74A, CCDC74B, CCDC85C, CCN4, CCND3, CCNDBP1, CCPG1, CD320, CD47, CD55, CD74, CD9, CDC42EP3, CDCP1, CDH3, CDK2AP2, CDKN1A, CDON, CFAP68, CFB, CFC1, CFC1B, CFH, CFI, CGN, CGNL1, CHRDL1, CIC, CLCF1, CLDN1, CLDN15, CLEC16A, CLIC3, CLIC5, CLIP4, CLSTN3, CMYA5, CNTNAP3B, COBL, COBLL1, COL11A1, COL18A1, COL2A1, COL4A6, COL8A2, COL9A3, COMTD1, CPLX1, CPNE2, CRACR2B, CRELD1, CRIM1, CRIP1, CRLS1, CSDC2, CSF1, CSRNP1, CST6, CTNNA3, CTSD, CTSE, CTSH, CTXN1, CXADR, CXCL16, CYBC1, CYP27A1, CYP4B1, CYP4X1, CYSTM1, DAG1, DBNDD2, DBP, DDR1, DECR2, DHCR24, DHCR7, DHRS12, DHRS3, DLG5, DMKN, DNAJC25, DOCK11, DOK7, DPP4, DPP7, DPYD, DRC11, DRC12, DSC2, DSC3, DSG2, DUSP23, DVL1, ECHDC2, EEIG1, EFEMP1, EFNA1, EFNB2, EFNB3, EIF1AY, EMILIN2, EML3, EMP1, ENTPD2, EPB42, EPCIP, EPHB6, EPS8, EPS8L1, EPS8L2, ERAP1, ERRFI1, ETHE1, EVA1C, FAAH, FABP3, FAM107B, FAM110C, FAM174C, FAM221A, FAM3B, FBXL2, FBXO2, FCMR, FGF18, FGF9, FGFRL1, FKBP11, FLNB, FLRT2, FLRT3, FMO1, FN3K, FNDC1, FOSL2, FRAS1, FRY, FSTL3, FUCA1, FXYD5, FYB2, FZD6, GABARAPL1, GADL1, GALE, GALNT18, GALNT9, GAS1, GAS6, GATA4, GBP3, GCA, GCHFR, GEM, GFPT2, GIT1, GJA1, GKAP1, GLIS2, GLP2R, GLS, GOLGA8B, GOLM2, GPM6A, GPNMB, GPRC5A, GRB7, GSDMD, GSDME, GSG1L, HAGH, HAGHL, HAS1, HDAC7, HEG1, HHIP, HLA-DQB1, HLA-DRB1, HPGD, HRCT1, HSBP1L1, HSPA12A, HSPB8, HSPG2, HTRA1, ICAM1, IDS, IER5, IFI27, IFI35, IFITM1, IGFBP2, IGFBP6, IGSF9, IL10RB, IL13RA1, IL16, IL17RE, IL18, IL6, IL6R, INMT, IRF7, ITGA3, ITGA6, ITGB8, ITLN1, ITM2A, ITPK1, ITPR2, ITPR3, JOSD1, KANK1, KCNT2, KDELR3, KIF1C, KIF21A, KLF2, KLF5, KLF9, KLK1, KLK10, KLK11, KRT18, KRT19, KRT5, KRT7, KRT8, KRTCAP3, LAMA3, LAMA5, LAMC2, LEPROTL1, LGALS2, LGALS8, LHPP, LIAT1, LIF, LIME1, LIMS2, LMO7, LPAR5, LRATD2, LRP11, LRRN1, LRRN4, LRRTM1, LSR, LTC4S, LY6G6C, LY6H, MAFF, MAG, MAL2, MAMSTR, MANSC1, MAP3K11, MAP3K3, MAP3K8, MAPKAP1, MBP, MCRIP2, MCUB, MDGA1, MEDAG, MEGF6, MET, METTL21A, METTL25, MGAT4B, MGLL, MIB2, MIEN1, MIF4GD, MISP, MKNK2, MLPH, MMEL1, MMP28, MN1, MRGPRF, MSLN, MST1, MT1E, MT1M, MT1X, MTHFR, MTHFS, MTUS1, MUS81, MVP, MX1, MYEF2, MYO1D, MYO1E, MYO5B, MYRF, NAAA, NACC2, NADSYN1, NAV2, NCAM2, NCOA7, NCOR2, NDRG1, NDST3, NEDD4L, NELL2, NET1, NFATC2, NHERF4, NHSL1, NHSL3, NINJ1, NIPAL3, NMI, NMU, NPAS2, NPDC1, NPNT, NPR1, NQO1, NR4A1, NRBP2, NRG4, NSG1, NTNG1, NUDT14, NXPH2, OBSL1, OCIAD2, OPTN, OSCP1, OSTM1, P4HA2, P4HTM, PAK4, PALM, PARD3B, PARD6B, PARP9, PAWR, PBX3, PBXIP1, PCK1, PCLO, PCOLCE2, PDE1A, PDGFA, PDGFC, PDGFRL, PDLIM4, PDLIM5, PDPN, PDXK, PDZD2, PDZK1IP1, PDZRN4, PEG3, PERP, PGF, PHLPP2, PHYHIP, PIEZO1, PIM3, PITPNC1, PKHD1L1, PKP2, PLA2G2A, PLAAT3, PLAAT4, PLAUR, PLCB1, PLCD3, PLEC, PLEKHA1, PLEKHA4, PLEKHF1, PLEKHG3, PLLP, PLP2, PLXNB1, PNOC, PNPLA2, PODN, PODXL, POMGNT2, PPL, PPP1R13L, PPP1R16A, PRELP, PRG4, PRKCZ, PROCR, PROS1, PRR15, PRR15L, PSMB8, PSMB9, PTAFR, PTDSS2, PTGIS, PTGS1, PTPN14, PTPRE, PTPRF, PTPRQ, PUSL1, PYCARD, PYGL, RAB11FIP1, RAB29, RAB33A, RAB7B, RABGGTA, RAET1E, RALGDS, RAPGEF3, RASSF7, RASSF8, RBM47, RBP7, RDH10, REC8, REEP1, RERG, RETREG1, RFK, RGP1, RGS10, RHOD, RHPN2, RIC3, RILPL2, RNASE1, RNASE4, RNLS, ROM1, RPRD1B, RPRM, RRAS, RSPO1, RSPO3, SBSPON, SCARB1, SCEL, SCG5, SDC4, SEC11C, SEMA3B, SEMA3C, SEMA6A, SEPTIN1, SERPINB1, SERPINB9, SEZ6L2, SFRP5, SH2D4A, SH3BP4, SH3BP5, SH3GLB2, SHROOM3, SHTN1, SIRPA, SIRT5, SLC16A1, SLC16A3, SLC25A23, SLC25A29, SLC25A4, SLC26A2, SLC34A2, SLC38A1, SLC39A8, SLC48A1, SLC67A1, SLC7A4, SLC7A7, SLC9D1, SLCO3A1, SLPI, SMIM1, SMIM11, SMOC2, SMPD3, SMPDL3B, SMTNL2, SORBS2, SOX15, SOX6, SP100, SPACA9, SPECC1, SPINT1, SPINT2, SPOCK1, SPOCK2, SPRR2F, SPTLC2, SRSF8, SSH3, ST3GAL5, ST6GAL1, STAP2, STK24, STK26, STRADB, STX11, SULF1, SVIP, SYCE1L, SYNGR2, TAP1, TAPBP, TBC1D10A, TBC1D22A, TBC1D2B, TBX18, TCAIM, TCEA3, TCEAL2, TFPI2, TGFB3, TGFBR2, TGM1, THSD4, TIPE3, TLL1, TM4SF1, TM7SF2, TMEM106C, TMEM132A, TMEM151A, TMEM176A, TMEM176B, TMEM191B, TMEM37, TMEM88, TMEM8B, TMEM9B, TMTC2, TNFAIP3, TNFSF13, TNNT1, TNNT2, TNXB, TOB1, TOM1L1, TOR1AIP2, TPBG, TPD52, TPRN, TRADD, TRAF5, TRIB1, TRNP1, TSPAN18, TSPAN7, TST, TSTD1, TTLL5, TVP23A, UAP1, UBE2D4, UBE2Q1, UBXN6, UCHL1, UPK1B, UPK3B, USP25, VAMP8, VEGFB, VIPR2, VPS13A, VSIR, VWA5A, WDTC1, WFDC2, WNT2B, WT1, WWC1, WWC2, YDJC, ZBTB7C, ZC3HAV1, ZDHHC12, ZDHHC24, ZNF467, ZNF579
Column: EMS211310-supplement-Table_S1.xlsx-C0-Late_mesothelial

Genes (118): ACTG2, ADAM19, ADAMTS6, ADAMTSL2, AKAP1, ALDH1B1, ALKAL1, ALKAL2, ANOS1, ARL4A, ASB2, ATL2, ATP2A3, B3GALNT2, BCL11A, C3orf70, CACNA1C, CAP2, CAVIN2, CD24, CDC42EP3, CDH6, CEP120, CHCHD7, CHRM3, CLSTN2, CNN1, COL12A1, COL23A1, CORO1C, CRTC1, CSRP2, CXCL14, DPP10, ENC1, FBN3, FBXL22, FHDC1, FHL2, FOXP2, FOXP4, FST, GBP2, GNPTAB, GPR20, GREM2, HES6, HHIP, HMGA2, HTRA1, IGF1, IGFBP2, IL17B, IRAG1, ISM1, ITGA11, ITGA5, JPH2, KCNMB1, KIF26B, KLF7, KREMEN2, KRT8, LIMS2, LMOD1, LRIG1, MPPED2, MSRB3, MTCL1, MYH11, MYL4, MYOCD, NET1, NFATC1, NHSL3, NKD1, NOG, NRG2, OCIAD2, PAQR4, PDGFC, PDLIM4, PMEPA1, PRKAG2, PSAT1, RALGPS2, RAMP1, RASL11B, RBM38, RHCG, RIMS1, SBSPON, SCD, SEMA3C, SLC25A4, SLMAP, SMOC2, SMTNL2, SORBS1, SPEG, SPOCK3, SPSB1, SSC5D, SYNPO2, TACC2, TES, TMEM59L, TNFRSF12A, TNNI1, TNNT2, TOX, TRAF5, TSPAN18, TSPAN2, TUBB2B, TYRP1, WFDC1, ZEB1
Column: EMS211310-supplement-Table_S1.xlsx-C0-MYL4_SMC

Genes (286): ACTG2, ACTR1B, ADAMTS19, ADAMTS8, ADCY5, ADRB3, AHDC1, AIF1, AKIRIN1, AKR1C1, AKR1C2, ALDH1A3, ANK3, ANKRD29, ANKS1A, ANO1, ANXA3, ASAP2, ASPN, B3GALNT2, BCAN, BCL11A, BCO2, BEX1, BEX2, BICD1, BMP7, BNC2, BST2, C12orf75, C3orf70, CA11, CACNB3, CADM4, CCNQ, CD24, CD47, CD74, CDC34, CDH3, CDH8, CDYL, CFAP68, CGNL1, CHRM3, CLSTN3, CLUL1, CNN1, CNTN4, CNTNAP3B, COL23A1, COL26A1, COLEC11, CRABP2, CSRP2, CTH, CTHRC1, CTXN1, CUEDC1, CXXC4, CYTH1, DCX, DEAF1, DEDD2, DHRS3, DIPK1B, DKKL1, DLG2, DMKN, DNAAF5, DNAH14, DNAJC12, DOCK9, DOK4, DPP10, DPY19L2, DRC11, DUSP14, DUSP5, ECHDC2, ECHDC3, EDN3, EFEMP1, EFNA1, EFNB2, ELOVL6, ENC1, EPHA3, EPHA4, EPHB3, ETV6, EYA2, FBN2, FBXO22, FCHSD2, FGF7, FHL2, FIBIN, FLNB, FLNC, FLRT3, FMNL2, FOXP2, FOXP4, FRAS1, FRZB, FUCA1, GABRA2, GALNT9, GAP43, GAS2, GFPT2, GFRA1, GLIPR1, GLP2R, GPC4, GPR37, GPSM3, H2BC12, HAND2, HHIP, HMGA2, HOXA4, HPSE2, HSD17B14, HSPA12A, HUNK, IER5, IGF1, IGFBP2, IGSF3, IL1RAPL1, INTS6L, IQGAP2, IRAG1, IRF1, ITGA5, ITM2A, JAZF1, JPH4, JUP, KCNIP1, KCNS3, KIF26B, KIT, KRT18, KRT19, KRT8, LASP1NB, LDB2, LEF1, LIMS2, LMOD1, LRIG3, LRRC3B, LRRC8D, LY6H, MADCAM1, MAPK10, MBP, MCC, MDFIC, MEIS2, MID1IP1, MSC, MSRA, MXD1, MYOCD, NCALD, NCOA7, NET1, NEURL1B, NKAIN3, NKX6-1, NPDC1, NR2F6, NRG1, NRXN1, NSG1, NTF3, NTM, OCIAD2, OLFML2B, PAPLN, PAWR, PBX2, PDE1A, PDE3A, PDGFC, PDLIM4, PDXK, PDXP, PDZD2, PEG3, PHLDB2, PINK1, PITX2, PLCE1, PLCL1, PLEKHA1, PNMA8A, PODXL2, PPP2R5B, PRKAR2B, PSD, PTGIS, RAB33A, RAC2, RALGPS2, RAMP1, RARB, RASL11B, RBPMS2, RDH10, RGMA, RGMB, RHOD, RNF150, RNF207, ROGDI, RSPO3, SCG5, SCHIP1, SCUBE3, SEC11C, SEL1L3, SERP2, SGK1, SIGIRR, SIPA1L2, SIRAL1, SLC25A33, SLC2A13, SLC2A8, SLC35G1, SLC38A1, SLC8A1, SMOC2, SMYD3, SORBS1, SOWAHC, SPSB1, SRSF8, ST6GALNAC5, STAT4, STRA6, SULF2, SYNGR2, SYNM, TACC2, TBC1D9, TCEAL5, TENM3, TENM4, TES, THNSL2, TIPARP, TLE4, TLL1, TM7SF2, TMEM178A, TMEM186, TMEM63B, TMTC2, TNFRSF21, TOX, TPBG, TRAF3IP2, TRAF4, TRAF5, TRIO, TRIOBP, TRPM4, TSPAN2, TSTD1, TUBB2B, TWIST1, TWIST2, UCP2, VIPR2, VSIG10L, ZEB1, ZFAND2A, ZFHX4, ZNF362, ZNF703
Column: EMS211310-supplement-Table_S1.xlsx-C0-Mesenchymal_1

Genes (293): ADAMTS19, AEBP2, AMOTL2, ANKS1A, ANLN, ANPEP, ARHGAP11A, ARHGAP33, ASF1B, ASPM, ATAD5, AURKA, AURKB, B3GALNT2, B3GALT6, BICD1, BIRC5, BMP7, BRCA2, BUB1, BUB1B, C12orf75, C21orf58, C8orf34, CAPN5, CCDC74A, CCDC74B, CCNA2, CCNB1, CCNB2, CD24, CDC20, CDC25C, CDC45, CDCA2, CDCA3, CDCA5, CDCA8, CDK1, CDKN3, CENPA, CENPE, CENPF, CENPL, CENPM, CENPN, CENPO, CENPP, CENPU, CHST9, CIB2, CIP2A, CISD1, CKAP2, CKAP2L, CLMP, CLSPN, CNTN4, CNTNAP3B, COL23A1, COLEC11, CRABP2, CTHRC1, CXXC4, CYTH3, DBF4, DCLRE1B, DEPDC1, DEPDC1B, DHX57, DIAPH3, DKKL1, DLG2, DLGAP5, DNAJC12, DPP10, DSN1, DTNB, ECT2, EFEMP1, EFNB2, EMC9, EPB41, EPHA4, EPS8, ESCO2, EVA1A, EYA2, EZH2, FANCA, FANCI, FBN2, FBXO5, FGF13, FHL2, FLNB, FLRT3, FOXF2, FOXM1, FOXP2, FRZB, FST, FZD2, FZR1, GINS2, GPC4, GPR161, GPR37, GPSM3, GRIK2, GTF2IRD1, GTSE1, H1-1, H1-5, H2AC11, H2AC13, H2AC14, H2AC16, H2AC25, H2BC21, H2BC9, H3C2, H4C11, H4C12, HAPLN1, HELLS, HHIP, HJURP, HMGA2, HMGN5, HNRNPA1L3, HOXA4, HSD17B14, HSPA12A, IGFBP2, IL17D, INPP5F, IQGAP2, ISL2, ITGA4, ITGB8, ITPRID2, JAZF1, KIAA1958, KIF11, KIF14, KIF15, KIF18A, KIF18B, KIF20A, KIF22, KIF23, KIF26B, KIF2C, KIF4A, KIFC1, KLHL5, KNL1, KNSTRN, KPNA2, LATS2, LDB2, LDLR, LEF1, LMNB1, LMNB2, LRIG3, LRR1, MAD2L1, MAPK10, MCM10, MCM4, MEIS2, MELK, METTL21A, METTL25, MID1, MID1IP1, MKI67, MND1, MOB3B, MSC, MSRA, MXD3, MYBL2, NCAM1, NCAPG, NCAPH, NDC80, NEIL3, NETO2, NEURL1B, NKAIN3, NKX6-1, NSG1, NTF3, NTM, NUDT14, NUF2, NUSAP1, OAF, OIP5, OLFML2B, OSR2, PAG1, PAWR, PBK, PCDH17, PDE1A, PDE3A, PDLIM3, PDLIM4, PDXP, PEG3, PGP, PHLDB2, PIM1, PIMREG, PITX1, PITX2, PKMYT1, PLK1, POC1A, PRC1, PRKAR2B, PROM1, PTCH2, PTTG1, PXK, RACGAP1, RAD51AP1, RALGPS2, RARB, REEP3, RGMA, RGS10, RHBDD2, RHNO1, RMI2, SACK1D, SERINC2, SGK1, SGO1, SGO2, SH3BP5, SHISA3, SIPA1L2, SKA3, SLC25A33, SLC2A13, SLC8A1, SPAG5, SPC24, SPC25, SPIN2A, STARD4, SULF1, SYK, SYNPO2, TACC3, TES, THNSL2, THSD4, TK1, TMEFF1, TMEM176A, TMEM176B, TMEM65, TMTC2, TNFAIP6, TNFRSF21, TOP2A, TOX, TPBG, TPX2, TRAIP, TRIB2, TRIO, TRIOBP, TRIP13, TROAP, TUBB2B, TWIST1, TWIST2, UBE2C, UBE2S, UBE2T, UHRF1, VOPP1, ZFHX4, ZNF804A, ZNF93, ZWINT
Column: EMS211310-supplement-Table_S1.xlsx-C0-Mesenchymal_2

Genes (169): ADAMTS10, ADAMTS9, ADAMTSL1, ADM, ADRB3, AKAP19, AKR1C2, ALCAM, AMOT, AMOTL2, ANK3, ANOS1, APLP1, ASPN, ASS1, B3GALT6, BCL11A, BEX1, BEX2, BST2, CA10, CADM4, CAMK1D, CCDC102A, CCDC3, CD24, CD74, CDC34, CDC42EP3, CDH2, CDON, CFAP68, CFI, CLCN5, CLUL1, CNTN4, COL11A1, COL25A1, COL26A1, COL2A1, COL9A3, CRABP1, CRABP2, CSRP2, CTHRC1, DACT1, DHRS3, DLK1, DMKN, DOCK11, DRC11, EBF2, EDN3, EFNA1, EFNA5, EFNB2, EPHA3, EPHA4, EPHA7, EPHB2, EPHB3, FBN2, FBN3, FHL2, FLNB, FLNC, FLRT2, FOXP4, FST, FZD2, GAS2, GATA4, GJA1, GRAMD1A, HGF, HMGA2, HOXA4, IER5L, IGFBP2, IGLON5, INHBA, IQGAP2, ITGA5, ITGB8, ITM2A, KCNQ2, KIF21A, KIF26B, KLF7, KRT18, KRT8, LDB2, LIN7A, LRRN1, LY6H, MCC, MEIS2, MEIS3, MMP11, MN1, MPPED2, MXRA5, NET1, NKAIN3, NRXN1, NUDT14, OCIAD2, OLFM2, P3H2, P3H3, PACC1, PDE3A, PDGFD, PDLIM4, PDPN, PDXK, PEG3, PINK1, PITPNC1, PITX2, PLCL1, PODXL2, PRKD1, PRRX1, PTGIS, PTX3, RAC2, RASL11B, RELN, RHOD, RNF207, RPRM, RSPO3, SCUBE3, SERINC2, SERPINF1, SH3BP5, SIGIRR, SLC38A1, SMOC2, SNAI1, SPINT2, SPSB1, STRA6, SULF2, SVIL, SYCE1L, TCEAL5, TECRL, TENM3, TENM4, TES, TIPARP, TM4SF1, TMEFF1, TMEFF2, TMEM132A, TMEM200A, TMEM54, TOMM34, TPBG, TRIO, TUBB2B, TWIST1, UCHL1, WT1, ZEB1, ZFHX4, ZNF579
Column: EMS211310-supplement-Table_S1.xlsx-C0-Mesenchymal_3

Genes (68): ACTG2, ADAMTS6, ADAMTSL2, ALKAL1, ANO4, ARHGAP6, ARL4A, BCL11A, C16orf89, C3orf70, CDH6, CEP120, CHRDL1, CNN1, COL23A1, DACH2, ENC1, ENTPD1, EPCAM, EYA4, FBXL22, FBXO32, FHL2, HHIP, HIPK2, HTRA1, IGF1, IRAG1, ISM1, KCNK3, KCNMB1, KIF26B, KLHL4, LDLRAD4, LIMS2, LMOD1, LRRN1, LTBP2, MTARC1, MTCL1, MYH11, MYL4, MYOCD, NAV2, NGFR, NPB, PCSK5, PDGFC, PLP1, PLPPR4, PLXNA4, PMEPA1, RASL11B, RELB, RHCG, SEMA3C, SEMA6D, SLC16A3, SLC29A3, SPEG, SSC5D, TRAF5, TSPAN2, TYRP1, WFDC1, WNT5A, ZEB1, ZNF536
Column: EMS211310-supplement-Table_S1.xlsx-C0-Mid_airway_SMC_1

Genes (185): ACTG2, ADAM19, ADAMTS5, ADAMTS6, ADAMTS8, ADAMTSL2, ADGRE5, AK4, AKAP1, ALDH1B1, ALDOC, ANKRD37, ANO1, ANOS1, AQP1, ARL4A, ASB2, ATP1A2, BCL11A, BEX1, BHLHE40, BMF, BRINP3, BTC, C16orf89, C1QTNF1, C3orf70, CAP2, CAVIN2, CCDC3, CCDC88C, CCN4, CCND3, CD9, CDC42EP3, CDH13, CDKN1A, CHRDL1, CNN1, COL4A5, COL4A6, COLGALT2, CRELD1, CRIP1, CRISPLD2, CSRNP1, CXADR, DAPK3, DMD, DTNA, DUSP2, DUSP26, EGLN3, ENTPD1, EPCAM, ESYT2, FAM43A, FBXL22, FBXO32, FEM1C, FGF18, FHL2, FILIP1L, FLRT2, FNDC1, FOXP2, FOXP4, GADD45G, GALNT18, GBP2, GEM, GLRB, GPR20, GREM2, HHIP, HPSE2, HSPB7, HSPG2, IGF1, IL17B, IL21R, IL4R, INHBA, INKA2, IRAG1, ITGA10, ITGA9, ITPK1, KANK1, KCNA5, KCNK3, KCNMA1, KCNMB1, KIAA0408, KLHL4, LAMA5, LEFTY2, LGR6, LIMS2, LMOD1, LRIG1, LTBP2, MAPKAPK3, MRGPRF, MSRB3, MTCL1, MYH11, MYL4, MYOCD, NCKAP5, NCOA6, NET1, NNMT, NR4A1, NR4A2, NR4A3, NTN1, P3H2, PARM1, PBXIP1, PCSK7, PDGFC, PDLIM3, PDLIM4, PEDS1, PFKFB3, PLN, PLP1, PLP2, PLXNA4, PMEPA1, PNMT, PPP1R12B, PRKAG2, PTP4A3, RAMP1, RASL11A, RASSF3, RBM38, RCSD1, RGS10, RRAD, SBSPON, SCUBE1, SEMA3C, SEMA3E, SLC16A3, SLC25A4, SLC29A1, SLC2A1, SLC8A1, SLMAP, SMOC2, SORBS1, SPEG, SSC5D, SVIL, SYNC, SYNGR2, SYNPO2, SYT11, TACC2, TCEA3, THAP8, THBS2, THBS3, THSD4, TINAGL1, TM7SF2, TMEM255A, TMEM59L, TNNT2, TNNT3, TOB1, TRAF5, TRANK1, TRIB1, TSPAN18, TSPAN2, TSPAN7, TYRP1, WFDC1, WNT5A, ZBTB16, ZEB1
Column: EMS211310-supplement-Table_S1.xlsx-C0-Mid_airway_SMC_2

Paper: PMC7618435 (part 2 of 11)
